Paper: PMC11533414
Gene lists read by software from the paper's tables and supplementary files (Rummagene). Names were converted to human gene symbols, whatever the organism studied; row order is not kept.

Column: 12879_2024_10139_MOESM2_ESM.xlsx-S2-Table_S2_Statistically_significant_proteins_between_HealthyTN_and_Asymptomatic_group
Genes (35): FAP, TNFSF13, CXCL11, LUM, MUC16, IL4, A2M, TNF, CD14, CSF1R, WFDC2, MUC1, SFTPD, ANGPTL3, CXCL1, TGFA, DPP4, IL36B, SDC1, CCL24, SPP1, CCL26, IGFBP1, CXCL6, CCL5, IL25, IL3, TFF3, IFNL3, CXCL10, GPNMB, TSLP, IFNB1, FLT3LG, IL11

Column: 12879_2024_10139_MOESM2_ESM.xlsx-S3-Table_S3_Statistically_significant_proteins_between_Asymptomatic_and_Symptomatic_group
Genes (43): FAP, TNFRSF10B, CD274, MUC16, IL36B, TNFSF13B, SPP1, CXCL8, FLT1, SELL, PCSK9, B2M, CLEC11A, CNTN1, CD14, CXCL2, MPO, IL4R, CXCL1, IL33R, HGF, IL5, CXCL10, CXCL13, IL6R, IL4, MMP8, LIF, PROS1, CCL26, IL6, IL18, ENPP2, CCL23, SFTPD, CXCL6, CXCL9, MICA, TGFA, S100A12, VCAM1, TIMP1, GDF15

Column: 12879_2024_10139_MOESM2_ESM.xlsx-S6-Unnamed_6
Genes (707): FKBP5, FGFBP2, HSD17B11, TNFAIP2, PTPRCAP, G0S2, HK2, FAM20A, ENO1, ZFP36L2, KLRC2, DAAM2, NPC2, EREG, CCNI, CD52, ARID5A, MYOM2, DTX3L, DUSP2, ROMO1, SLC7A7, HSBP1, GBP4, CCNL1, SDC2, SP110, ZBTB43, RPL7A, ITGA4, S100A9, IFI6, SQLE, RBM3, PSMB9, PSMA4, PLIN2, RUNX1, TPM4, LEPROT, EEF1G, MAFF, PCNX1, ARL4C, IFI30, MAT2A, PARP9, PF4, MAFB, RPS4X, CD79A, SGK1, EPSTI1, USP36, HIF1A, C11orf96, ATF3, RPS9, STAT2, MCUB, OTOF, MARCO, HLA-DPA1, TCIRG1, TXNIP, GZMB, RPS25, LGALS2, ROGDI, IFI44L, DDIT3, TOB1, ALAS1, IFITM2, HBB, MYL6, SLC25A37, RSAD2, IFIT3, TMEM70, NT5C3A, TGFBI, LAIR2, CLEC12A, MT-ND5, SERTAD3, TUT7, CEP78, CASP1, TNFSF10, RPS14, KRT86, TAGAP, SEMA6B, ADGRE5, CD3G, IER2, DOCK8, EXTL3, NRGN, ALDOA, CSGALNACT2, MYL12B, CMPK2, SMDT1, KLF4, SRSF7, MX2, HSPA5, YWHAZ, HADHA, AGO2, XRCC5, ACTG1, CALM2, CD3E, IFITM1, TYMP, THBS1, GSTO1, H1-10, HAVCR2, PFDN5, ZFAND2A, CEBPB, KIR3DL1, DSE, PHLDA2, H2AC6, HSPD1, LGALS3, OST4, FCGR3A, CD53, CMTM6, NAPSA, GBP5, UBE2D1, RPL21, MT-CYB, CX3CR1, OAS2, TREM1, SERTAD1, VPS37B, ALOX5AP, RPS20, GBP2, NDUFC2, ZEB2, SAMHD1, RGCC, ATP1B3, NFKBIA, PSMB8, ACAP2, MGST1, FBL, PPIF, ZYX, PLSCR1, TXN, MKI67, ISG15, TMEM154, LDHA, PPDPF, RNF213, CYP1B1, PARP12, PDK4, SERINC5, PPBP, RAB5C, IL1B, LAP3, MPEG1, VEGFA, TMEM176A, IFIT2, IFIT1, IER3, RPL17, PIM1, COXFA4L3, IL1R1, MYADM, MT-CO1, HLA-DRB1, EFHD2, ABLIM3, GIMAP4, RPL34, APOL6, IRF1, CCL7, CD48, CD3D, AREG, CITED2, KLF2, MT-CO3, CCL4, RPS18, SDCBP, SMIM3, CD8A, ERAP2, HSPA1B, KLRC3, TGFBR2, TUBA1A, EIF3L, SLFN5, IL7R, RPL15, GRK2, CDKN1C, TRIM22, CXCL8, TAP2, MAP3K8, NUP58, TLE1, EVI2B, IRAK3, EEF2, HSPA1A, SCO2, GIMAP7, DSC2, LGALS3BP, SERPINE1, RPL41, REL, CTSL, TCF7L2, RPS8, ZNF703, RPL19, RPS6KA4, CD99, MT-ATP6, NFKBIZ, NR4A1, HILPDA, SMAP2, SAMD9, CARD19, PRKX, GFOD1, EIF3F, BLVRB, GDI2, APOBEC3A, MYC, RPS12, DDX24, FNDC3B, MEFV, NOP10, PTPRC, HLA-DQB1, RAP1A, RPSA, IFITM3, MT-ND6, ZBTB16, CYCS, LST1, SPI1, MAF1, TMSB10, TIMP2, CSRNP1, WASF2, HMGB2, MT1X, HMGB1, CAPZA2, CLU, RPS28, ADAR, RPS10, YWHAQ, MT2A, TBC1D1, RPL18, KLRC4, IFI16, FAM20C, FAM13A, CSNK2B, NOTCH2, BHLHE40, P2RY8, PNPLA8, AQP3, STAT1, WTAP, FOSB, LY6E, CST3, SLC25A5, CRIP1, CD163, PTGDS, EEF1A1, UBE2L6, H4C3, SH3BGRL3, SMCHD1, GLUL, RPL13A, RPS7, JAK2, GNLY, GCA, IER5L, HSPA8, DUSP1, PPP1R15A, APP, CCL3L1, ACTB, UBALD2, SAMSN1, RETN, RNF181, LRRK2, SQSTM1, CPD, NBEAL2, CEMIP2, TRMT6, SYNE1, TMPO, MED13L, CIMAP1B, RHOB, GADD45B, NFIL3, IL32, FOLR3, DUSP5, CSF1R, AKIRIN2, ATP2B1, RAP1GAP2, SLC15A4, H1-0, VIM, RNASE2, HLA-DRA, LAPTM5, CD63, HLA-B, LYST, CLEC10A, ISG20, BTG2, CD86, JUND, TPST1, CCL2, ACKR3, HLA-DQA2, ZFP36L1, CRTAP, GPR183, HSPE1, RPL9, UPP1, SAMD9L, LGALS1, UBAP1, RPL36, TSPYL2, GRHPR, RPS27A, RPS5, HLA-DQA1, MFF, UGCG, DDX3X, DDX21, RPL39, CTSA, SLC25A3, ELL2, SLC25A6, LDHB, TMEM176B, GPCPD1, SETX, VDAC1, PPP1R14B, BLOC1S1, EHD4, HNRNPAB, RPL27A, CCL3, SON, PSAP, PHC2, RPL29, BCL2A1, PLAC8, MPP1, SNRPF, PPP6C, HLA-C, MAN2B1, DBP, ITGAL, SRGN, FYB1, RNASE1, SNX17, RIGI, ZFP36, RBM38, PTGER2, KLRB1, DENND10, RPS15A, BZW1, RPS21, ADAMTS2, TNFAIP8, KLF6, RPL4, VMP1, H1-4, HPGD, ITM2A, BEST1, RPL6, ATP5F1A, RALGDS, ARID5B, ATP6V1F, RASD1, H2AJ, SOCS3, TNFSF13B, FCER1G, PLK3, SPRY2, OAS3, ARL4A, GNB4, TIPARP, PRELID1, DNAJB1, RPLP1, FOS, CD83, RBPJ, BIN1, USP12, JUN, RPS26, AAK1, RPS23, CD14, NPEPPS, CD74, S100A8, KLF9, CDKN2D, IFI35, NR4A2, HMOX1, TSC22D3, RPL3, RAB20, TYMS, SERPINB2, EVI2A, RPLP0, GSTP1, FLNA, CD300E, XAF1, ZDHHC1, RPL23A, BST2, SERPINB1, JARID2, GNG5, OAS1, CXCL2, MNDA, RPL18A, H1-3, AHNAK, EIF2AK2, MBP, SAP30, H1-2, H3-3B, RPS13, LTB, FN1, TPT1, CLEC2D, H2AC25, AHR, HLA-DRB5, TNFAIP3, MT-ND4L, PCNA, STMN1, OGFRL1, CNIH4, CDKN1A, DUSP6, VAPA, CCL5, C1QB, IL1R2, ABCA1, NKG7, GZMK, ADM, EEF1B2, RACK1, RPS10-NUDT3, NAAA, WASHC1, RPS6, CCT2, IRF2, CST7, CYBB, MTSS1, RPS2, HLA-DPB1, TNF, HSPH1, NDUFA3, HLA-DMA, THBD, LHFPL2, DDX3Y, FTH1, HSP90AA1, RTCB, RPS4Y1, MT-ND3, POMP, RPS19, PRSS23, GZMH, AUTS2, IFIH1, RPL32, CXCR4, CORO1A, SRSF10, ID2, SELL, R3HDM2, DUT, ZNF331, IFNG, FCGRT, RNF187, NAMPT, BNIP3, HERC5, VSIR, MAPRE2, RNASE6, MT-CO2, RANBP2, TXNDC5, SERPING1, COTL1, BCL6, AGFG1, HMGA1, NXT1, SH3BP1, ITM2C, HBEGF, ID1, IFNGR2, MX1, TLE3, UTRN, ANGPTL4, ATP5F1B, JUNB, PAXX, VAV3, MID1IP1, CBX3, S100A12, RAB13, DYNLT1, RABGAP1L, ASPH, ETS2, DDX17, RBM47, LEF1, ATP6V0C, CD69, CXXC5, IL2RG, FABP5, EGR1, FOSL2, PLAUR, PCBP2, SMS, FGL2, CXCL10, GRN, RGS2, CTSB, MIDN, GNA15, GAPDH, GBP1, RPS27, LITAF, RELT, CD4, BCL3, PCGF5, PHACTR2, HECA, CD44, RPS16, VIPR2, UBE2I, CXCL3, LTA4H, DNLZ, MAP1LC3B, RPL5, RPL26, PHACTR1, TP53I13, SDC4, DDX60, NINJ1, TFRC, RNF144B, RPS3, RIPOR2, CFD, RPL10A, S100A10, DDIT4, UBC, PLBD1, IRF2BP2, CTSD, SPON2, RASGEF1B, MT-ND4, IFI27, TRAPPC5, RPS3A, HOMER3, BIN2, DDX60L, PLEK, NOP53, KDM5D, PHLDA1, S100A11, RPL7, RPL27, RPS27L, MT-ATP8, HK3, TAGLN2, RPL10, INSIG1, TIMP1, TMSB4X, JAK1, FBP1, HSPA6, UTY, EIF1AY, FAM177A1, GPR35, CCL4L2, LEPROTL1, RPL13, SLC2A3, ADGRG1, HSP90AB1, RAB8B, PLD3, ANXA1, TAMALIN, USP9Y, ARPC5, PGD, GZF1
